Paper: PMC7692499 (part 9 of 14)
Gene lists read by software from the paper's tables and supplementary files (Rummagene). Names were converted to human gene symbols, whatever the organism studied; row order is not kept.

Column: 41598_2020_77777_MOESM1_ESM.xlsx-Supplementary_Table_3-Unnamed_576
Caption: The 20**1**  Supplementary tables
Genes (28): L1CAM, DNAJC12, CYCS, CAPZB, ITPK1, NLGN2, RAD54L, POSTN, HS3ST1, DLG4, KCNIP2, GNAI3, FGF13, IGFBP2, RICTOR, SHC3, SRXN1, DOCK9, SMOC1, ID4, AURKA, SPRY4, DLG5, PSMB2, XRCC2, DBT, BCL2L2, NUMA1

Column: 41598_2020_77777_MOESM1_ESM.xlsx-Supplementary_Table_3-Unnamed_577
Caption: The 20**1**  Supplementary tables
Genes (28): NCOA7, HR, TMEM97, NUMA1, TUBB, ABI1, EPB41, POLQ, EZH1, SMOC1, GNAI3, DBT, CDCA2, B4GALT2, FGF13, GABBR1, IGFBP2, RBL1, PES1, ID4, DOCK9, CCR1, SF3A3, TP53, DLG4, PCLAF, GOT1, TYMS

Column: 41598_2020_77777_MOESM1_ESM.xlsx-Supplementary_Table_3-Unnamed_578
Caption: The 20**1**  Supplementary tables
Genes (28): ATP6V1H, LCAT, NLGN2, PSMB2, POLQ, GABBR1, RICTOR, BCL2L2, UBE2I, DLG5, L1CAM, DBT, ID4, SRXN1, TSPO, CDCA2, AKT2, SLC25A28, ATP6V1E1, HR, EPB41, B4GALT2, HK2, RIPK2, RER1, CAPZB, CCNB2, DTNB

Column: 41598_2020_77777_MOESM1_ESM.xlsx-Supplementary_Table_3-Unnamed_579
Caption: The 20**1**  Supplementary tables
Genes (48): ETHE1, TYMS, HR, HK2, WDR37, RBP1, CLP1, L1CAM, EVI5, KCNIP2, GNAI3, ABI1, SRXN1, BCL2L2, CAPZB, SHC3, ARHGDIG, NLGN2, CCNB2, VASP, ABCB9, DST, TLE3, SLC25A28, RER1, NUMA1, ATP6V1E1, DTNB, PCNA, F2RL1, LCAT, ID4, XRCC2, RAD54L, NFYC, CDCA2, CDKAL1, B4GALT2, MDK, DTL, PLK1, SERTAD3, ASPM, RABEP1, PLAT, MRTO4, DLG5, GOT1

Column: 41598_2020_77777_MOESM1_ESM.xlsx-Supplementary_Table_3-Unnamed_580
Caption: The 20**1**  Supplementary tables
Genes (38): UROS, ABCD3, XRCC2, TYRO3, TMEM97, B4GALT2, WDR37, CCR1, NUMA1, GABBR1, NOTCH2, POLR1D, ASPM, LCAT, KIF3C, FSTL1, DLG4, ITPK1, TLE3, SERTAD3, FGF13, IGFBP2, CAPZB, TYMS, DOCK9, VASP, DOP1A, SCP2, DTL, ABI1, EVI5, BUB3, RAD54L, TP53, ATRX, PSMB2, PES1, SHC3

Column: 41598_2020_77777_MOESM1_ESM.xlsx-Supplementary_Table_3-Unnamed_581
Caption: The 20**1**  Supplementary tables
Genes (33): KCNIP2, HDAC5, ATP6V1E1, DOCK9, CCR1, L1CAM, RABEP1, FSTL1, PLAT, TGFB1, PES1, GOT1, BUB3, PPP1R8, FGF13, PEF1, VASP, IGFBP2, HDAC1, SLC25A28, TSPO, HS3ST1, SERTAD3, HK2, ELOA, SCP2, MTF2, CDKAL1, DLG4, CYBB, TMEM97, F2RL1, GABBR1

Column: 41598_2020_77777_MOESM1_ESM.xlsx-Supplementary_Table_3-Unnamed_582
Caption: The 20**1**  Supplementary tables
Genes (33): IGFBP2, TMEM97, HK2, GNAI3, DTNB, TYMS, HDAC1, SERBP1, ITPK1, CCR1, DLG4, NCSTN, NUMA1, CDKAL1, RABEP1, FGF13, SF3A3, H2AX, CAPZB, NLGN2, TP53, L1CAM, MTF2, NOTCH2, BUB3, MRTO4, SLC25A28, ELOA, POLQ, GABBR1, STAM, NDUFB8, MDH1

Column: 41598_2020_77777_MOESM1_ESM.xlsx-Supplementary_Table_3-Unnamed_583
Caption: The 20**1**  Supplementary tables
Genes (33): DLG5, DLG4, ATP6V1H, MAPK9, FSTL1, ATRX, LCAT, WDR37, KIF3C, TGFB1, DTL, RBL1, HS3ST1, GNAI3, KIF5C, ASPM, TUBGCP2, F2RL1, ITPK1, TLE3, GOT1, SGMS1, SERTAD3, NUMA1, DOP1A, AKT2, CCNB2, L1CAM, AAAS, PES1, YWHAB, MRTO4, FGF13

Column: 41598_2020_77777_MOESM1_ESM.xlsx-Supplementary_Table_3-Unnamed_584
Caption: The 20**1**  Supplementary tables
Genes (38): BCL2L2, CCR1, POSTN, L1CAM, TP53, HS3ST1, DTL, STAM, ATP6V1H, SRXN1, NDUFB8, NLGN2, CAPZB, TMEM97, AAAS, SERTAD3, HK2, NCOA7, IDI1, ELOA, RIPK2, EPB41, PES1, HYCC2, BUB3, SF3A3, WDR37, NEGR1, DTNB, SLC25A28, ATP6V1E1, MTF2, HDAC1, IGFBP2, RER1, POLQ, CDCA2, DLG5

Column: 41598_2020_77777_MOESM1_ESM.xlsx-Supplementary_Table_3-Unnamed_585
Caption: The 20**1**  Supplementary tables
Genes (43): PPP1R8, CLP1, ID4, B4GALT2, UBE2I, CHI3L1, PABPC4, AURKA, CYBB, RBL1, IGFBP2, HDAC5, EVI5, AURKB, SERTAD3, PES1, HR, MRTO4, POLQ, HS3ST1, MDK, TUBB, STAM, NLGN2, HEY1, BUB3, SLC25A28, GCNT2, BCL10, NDUFB8, PTPN6, F2RL1, GABBR1, RICTOR, SMOC1, HK2, CHEK1, SPRY4, ATRX, TGFB1, PLAT, DOCK9, NEGR1

Column: 41598_2020_77777_MOESM1_ESM.xlsx-Supplementary_Table_3-Unnamed_586
Caption: The 20**1**  Supplementary tables
Genes (53): SMOC1, CCR1, PSENEN, PCNA, UROS, EZH1, VASP, HDAC5, RER1, MOV10, EVI5, DTL, E2F7, ATRX, STEAP3, AAAS, TLE3, NLGN2, HDAC1, HS3ST1, RIPK2, CYBB, IGFBP2, TLX1, RAD54L, DBT, ATP6V0A1, NCOA7, GPR132, POLR1D, SLC25A28, PPP1R8, UBE2I, GOT1, GABBR1, ELOA, AKR1A1, LCAT, PLK1, ABCD3, ARHGDIG, GCNT2, KIF5C, NCSTN, SERTAD3, HR, SERBP1, ATP6V1H, NUMA1, DLG5, HK2, NOTCH2, TPX2

Column: 41598_2020_77777_MOESM1_ESM.xlsx-Supplementary_Table_3-Unnamed_587
Caption: The 20**1**  Supplementary tables
Genes (48): HS3ST1, RICTOR, CHEK1, RAD54L, PPP1R8, MRTO4, SERTAD3, B4GALT2, KIF5C, GNAI3, SHC3, DST, SCP2, ATP6V0A1, POLR1D, KCNIP2, TP53, GCNT2, SRXN1, UBE2I, FGF13, EVI5, TMEM97, NCOA7, DOCK9, PLAT, BMP2, BUB3, MTF2, HK2, PCNA, AURKA, MAPK8IP2, DBT, FSTL1, POLQ, NUMA1, HR, RIPK2, TYMS, ABCD3, MDH1, PCLAF, CYCS, HDAC1, BCL10, SLC25A28, XRCC2

Column: 41598_2020_77777_MOESM1_ESM.xlsx-Supplementary_Table_3-Unnamed_588
Caption: The 20**1**  Supplementary tables
Genes (28): PES1, TGFB1, PSENEN, CYBB, IDI1, BUB3, RBL1, NCOA7, NEGR1, SERTAD3, SF3A3, KCNIP2, ITPK1, SPRY4, DLG5, PLK1, SRXN1, PSMB2, SLC25A28, STAM, TYRO3, SHC3, TMEM97, AAAS, EPB41, L1CAM, DLG4, VASP

Column: 41598_2020_77777_MOESM1_ESM.xlsx-Supplementary_Table_3-Unnamed_589
Caption: The 20**1**  Supplementary tables
Genes (38): AAAS, DTL, ABI1, MRTO4, ATP6V1E1, MTF2, L1CAM, CDKAL1, SLC25A28, ABCD3, CHI3L1, MDH1, HS3ST1, DLG5, RABEP1, GNAI3, XRCC2, DST, EVI5, NEGR1, WDR37, PLAT, FSTL1, KIF18A, BMP2, ITPK1, MOV10, HDAC5, ELOA, DOCK9, NCSTN, HKDC1, MAPK9, PCNA, POLQ, DBT, RIPK2, CYCS

Column: 41598_2020_77777_MOESM1_ESM.xlsx-Supplementary_Table_3-Unnamed_590
Caption: The 20**1**  Supplementary tables
Genes (38): TGFB1, YWHAB, PES1, NOTCH2, ATP6V1H, H2AX, TP53, IGFBP2, NDUFB8, PSMB2, SGMS1, FGF13, CDCA2, TLE3, SNAP91, GNAI3, NLGN2, AAAS, GOT1, RAD54L, TYRO3, HKDC1, BCL2L2, SLC25A28, PPP1R8, DOP1A, DTL, ABCD3, FSTL1, ARHGDIG, TUBGCP2, EZH1, CCR1, TYMS, TMEM97, ID4, NUMA1, BUB3

Column: 41598_2020_77777_MOESM1_ESM.xlsx-Supplementary_Table_3-Unnamed_591
Caption: The 20**1**  Supplementary tables
Genes (38): KIF5C, H2AX, ID4, CYCS, NCOA7, F2RL1, NFYC, CCNB2, TYMS, ITPK1, XRCC2, CCR1, PSENEN, CHEK1, HK2, STAM, SMC4, TYRO3, IGFBP2, TP53, SHC3, ELOA, SPRY4, MRTO4, BIRC5, NLGN2, HS3ST1, EPB41, RAD54L, CDC6, GNAI3, L1CAM, AAAS, WASF2, MAPK8IP2, ABI1, SERTAD3, SMOC1

Column: 41598_2020_77777_MOESM1_ESM.xlsx-Supplementary_Table_3-Unnamed_592
Caption: The 20**1**  Supplementary tables
Genes (43): BUB3, B4GALT2, RER1, TGFB1, ETHE1, MDH1, IGFBP2, VASP, NDUFB8, HS3ST1, DLG4, ATP6V1E1, GOT1, ID4, SHC3, DST, SMOC1, PCLAF, YWHAB, PPP1R8, HKDC1, AURKA, DBT, PLAT, EPB41, TYMS, UROS, FGF13, RBL1, GABBR1, GNAI3, CCR1, ABI1, SLC25A28, SCP2, IDI1, BMP2, HDAC5, POLQ, SGMS1, TMEM97, SF3A3, TP53

Column: 41598_2020_77777_MOESM1_ESM.xlsx-Supplementary_Table_3-Unnamed_593
Caption: The 20**1**  Supplementary tables
Genes (33): ID4, IDI1, PPP1R8, TGFB1, TYMS, PLAT, GNAI3, BUB3, RICTOR, SNAP91, EPB41, CDCA2, L1CAM, HR, NLGN2, CYCS, GABBR1, GOT1, NUMA1, HKDC1, ATRX, ABCD3, STAM, SLC25A28, CAPZB, WDR37, RER1, FSTL1, DLG5, BCL2L2, POLQ, PCNA, DLG4

Column: 41598_2020_77777_MOESM1_ESM.xlsx-Supplementary_Table_3-Unnamed_594
Caption: The 20**1**  Supplementary tables
Genes (43): LCAT, HDAC5, TLX1, GABBR1, CYBB, PES1, AURKB, DLG4, CHI3L1, DST, PSENEN, EPB41, NUMA1, RIT1, NFYC, MOV10, ITPK1, DTL, IDI1, DLG5, L1CAM, SLC25A28, ABCB9, POLQ, TYRO3, BUB3, PLAT, SGMS1, DOCK9, PPP1R8, CAPZB, POSTN, IGFBP2, DBT, KCNIP2, ATP6V1H, NEGR1, BCL2L2, ABCD3, MRTO4, GOT1, B4GALT2, TMEM97

Column: 41598_2020_77777_MOESM1_ESM.xlsx-Supplementary_Table_3-Unnamed_595
Caption: The 20**1**  Supplementary tables
Genes (28): AKR1A1, MRTO4, TP53, L1CAM, NUMA1, TLE3, PES1, RABEP1, MAPK9, B4GALT2, BCL2L2, F2RL1, DTL, ATRX, FGF13, GABBR1, CDCA2, MAPK8IP2, ELOA, SCP2, CCR1, TMEM97, RIT1, RICTOR, ITPK1, FSTL1, CYBB, IGFBP2

Column: 41598_2020_77777_MOESM1_ESM.xlsx-Supplementary_Table_3-Unnamed_596
Caption: The 20**1**  Supplementary tables
Genes (28): ITPK1, PES1, CYCS, RABEP1, CHI3L1, L1CAM, ATP6V1E1, TP53, TMEM97, DBT, ABI1, SF3A3, NLGN2, DOP1A, ATP6V1H, CDCA2, MAPK9, NUMA1, B4GALT2, PLAT, MAPK8IP2, CAPZB, RICTOR, F2RL1, DTL, STAM, AKR1A1, KCNIP2

Column: 41598_2020_77777_MOESM1_ESM.xlsx-Supplementary_Table_3-Unnamed_597
Caption: The 20**1**  Supplementary tables
Genes (28): TP53, ATP6V0A1, NLGN2, H2AX, HR, TYRO3, TMEM97, CYBB, RAD54L, DOCK9, PES1, NEGR1, ABCD3, SF3A3, MAPK8IP2, MRTO4, PLAT, SRXN1, PCNA, MOV10, HS3ST1, VASP, GNAI3, TGFB1, NDUFB8, FSTL1, BUB3, IDI1

Column: 41598_2020_77777_MOESM1_ESM.xlsx-Supplementary_Table_3-Unnamed_598
Caption: The 20**1**  Supplementary tables
Genes (68): ATP6V1E1, SERBP1, RICTOR, BUB3, SCP2, CDK4, CENPA, HS3ST1, RABEP1, GCNT2, XRCC2, KCNIP2, TGFB1, RIPK2, FOXM1, CYBB, MAPK9, PLK1, RER1, MAPK8IP2, DTL, TUBGCP2, PES1, HDAC5, KIF3C, MDH1, F2RL1, CCR1, CXCR4, SMC4, HEY1, RBL1, SDC1, LCAT, RAD54L, POSTN, UBE2I, EXO1, PCNA, PSMB2, YWHAB, SRXN1, ATRX, GUCY1A1, SF3A3, CCNE1, CHI3L1, POLR1D, PCLAF, TUBB, CLP1, SPRY4, STEAP3, TLE3, PTTG1, TYRO3, VASP, SMOC1, BCL10, HDAC1, IGFBP2, FSTL1, E2F7, FGF13, CCNB2, DOP1A, DNAJC12, UROS

Column: 41598_2020_77777_MOESM1_ESM.xlsx-Supplementary_Table_3-Unnamed_599
Caption: The 20**1**  Supplementary tables
Genes (28): RIPK2, NEGR1, CYCS, DBT, GABBR1, ITPK1, DOCK9, SLC25A28, ABCD3, MRTO4, BCL2L2, ABI1, BUB3, RICTOR, ATP6V1E1, NFYC, CDCA2, NDUFB8, POLR1D, CYBB, CAPZB, HR, HDAC1, PES1, ARHGDIG, ATP6V0A1, TMEM97, TP53

Column: 41598_2020_77777_MOESM1_ESM.xlsx-Supplementary_Table_3-Unnamed_600
Caption: The 20**1**  Supplementary tables
Genes (28): CCNB2, IGFBP2, CCNE1, DLG4, HR, NOTCH2, PES1, CDCA2, CHI3L1, MRTO4, RICTOR, STEAP3, MAPK8IP2, HDAC1, NCOA7, POLR1D, HK2, RBL1, DOCK9, ELOA, RABEP1, TMEM97, SMOC1, GNAI3, DBT, SGMS1, PSMB2, TYMS

Column: 41598_2020_77777_MOESM1_ESM.xlsx-Supplementary_Table_3-Unnamed_601
Caption: The 20**1**  Supplementary tables
Genes (48): MDH1, ATRX, RABEP1, ITPK1, YWHAB, POLQ, GCNT2, MAPK8IP2, ID4, HEY1, IGFBP2, PPP1R8, ELOA, KCNIP2, FGF13, RER1, AURKA, HS3ST1, ATP6V0A1, DBT, SERTAD3, DOCK9, TMEM97, KIF18A, SGMS1, NDUFB8, NCOA7, NLGN2, DLG5, RBL1, NUMA1, CDCA2, PSMB2, CYBB, GOT1, HK2, ABCD3, MDK, AAAS, TYMS, PLAT, SMOC1, COL3A1, SPRY4, TGFB1, GNAI3, SLC25A28, PCLAF

Column: 41598_2020_77777_MOESM1_ESM.xlsx-Supplementary_Table_3-Unnamed_602
Caption: The 20**1**  Supplementary tables
Genes (43): EVI5, FSTL1, PLK1, TGFB1, FGF13, GCNT2, DLG4, BCL2L2, F2RL1, CLP1, NDUFB8, NUMA1, RBL1, TYMS, TUBB, NCOA7, PLAT, ARHGDIG, POLQ, RAD54L, SERTAD3, ATRX, B4GALT2, YWHAB, AURKA, ITPK1, NOTCH2, PES1, PPP1R8, ABCD3, ELOA, PCNA, SMOC1, DOP1A, AKR1A1, AURKB, HDAC1, NLGN2, PABPC4, DST, BCL10, UBE2I, MADD

Column: 41598_2020_77777_MOESM1_ESM.xlsx-Supplementary_Table_3-Unnamed_603
Caption: The 20**1**  Supplementary tables
Genes (28): FSTL1, HS3ST1, MOV10, HR, RRM2, BCL2L2, AKR1A1, EZH1, DST, TMEM97, CDKAL1, DLG5, DTL, FGF13, BUB3, PES1, ELOA, LCAT, L1CAM, ABI1, PPP1R8, NCOA7, NUMA1, VASP, CDCA2, RAD54L, POLQ, GABBR1

Column: 41598_2020_77777_MOESM1_ESM.xlsx-Supplementary_Table_3-Unnamed_604
Caption: The 20**1**  Supplementary tables
Genes (28): VASP, CDKAL1, TLE3, ID4, HDAC1, CAPZB, NCSTN, PLAT, GOT1, FGF13, CHI3L1, SGMS1, NUMA1, DLG4, STAM, LCAT, EPB41, GABBR1, ATP6V1E1, IDI1, TP53, CCR1, SF3A3, SMOC1, BUB3, ABCB9, GNAI3, SRXN1

Column: 41598_2020_77777_MOESM1_ESM.xlsx-Supplementary_Table_3-Unnamed_605
Caption: The 20**1**  Supplementary tables
Genes (28): ARHGDIG, NUMA1, GNAI3, ATRX, LCAT, ABCD3, PCLAF, CCR1, AURKA, PLAT, CDKAL1, SERTAD3, VASP, FSTL1, RICTOR, PES1, B4GALT2, FGF13, ATP6V1E1, L1CAM, SF3A3, DST, GOT1, IGFBP2, RAD54L, KCNIP2, TYMS, ID4

Column: 41598_2020_77777_MOESM1_ESM.xlsx-Supplementary_Table_3-Unnamed_606
Caption: The 20**1**  Supplementary tables
Genes (33): ELOA, NEGR1, DBT, FSTL1, PCNA, IGFBP2, SGMS1, L1CAM, AURKA, SF3A3, CCNB2, KCNIP2, PTPN6, F2RL1, GOT1, ATP6V1H, PCLAF, SMC4, TGFB1, RAD54L, GABBR1, DLG5, PPP1R8, POLQ, HS3ST1, PES1, BIRC5, CAPZB, RRM2, DOCK9, TYMS, MRTO4, ID4

Column: 41598_2020_77777_MOESM1_ESM.xlsx-Supplementary_Table_3-Unnamed_607
Caption: The 20**1**  Supplementary tables
Genes (53): HDAC5, ABCD3, TGFB1, SGMS1, ETHE1, HEY1, SMC4, DLG4, CCR1, CYBB, RIT1, STEAP3, ATP6V1E1, ELOA, RIPK2, CAPZB, TLX1, POLQ, ABCB9, PLAT, GUCY1A1, CHEK1, RAD54L, WDR37, RABEP1, SPRY4, E2F7, UBE2I, SMOC1, CENPA, GOT1, SERTAD3, DBT, POLR1D, ARHGDIG, GNAI3, EVI5, DLG5, YWHAB, MRTO4, PES1, DOP1A, SLC25A28, GABBR1, IGFBP2, PLK1, HMMR, CDC6, DTL, NCOA7, LCAT, L1CAM, MOV10

Column: 41598_2020_77777_MOESM1_ESM.xlsx-Supplementary_Table_3-Unnamed_608
Caption: The 20**1**  Supplementary tables
Genes (43): MDK, L1CAM, DLG5, HS3ST1, FGF13, AAAS, ITPK1, HDAC1, SGMS1, CDKAL1, DLG4, RAD54L, KCNIP2, MOV10, NOTCH2, PCNA, PCLAF, ABI1, SHC3, PSMB2, PLK1, ATRX, CYCS, EPB41, CCNB2, TLX1, TGFB1, TUBGCP2, TRIB1, TYMS, GNAI3, GOT1, VASP, PES1, DOP1A, RBL1, PEF1, HK2, AKR1A1, SERTAD3, TYRO3, BUB3, HKDC1

Column: 41598_2020_77777_MOESM1_ESM.xlsx-Supplementary_Table_3-Unnamed_609
Caption: The 20**1**  Supplementary tables
Genes (33): LCAT, SGMS1, TMEM97, CHEK1, GOT1, DOCK9, SMOC1, SPRY4, KCNIP2, ITPK1, HDAC5, CAPZB, PTPN6, PEF1, CDCA2, DLG5, SMC4, RBL1, VASP, KIF3C, ABCD3, ATP6V1H, ABI1, WDR37, PCLAF, TYMS, DBT, BCL2L2, ID4, TUBGCP2, BIRC5, TGFB1, GNAI3

Column: 41598_2020_77777_MOESM1_ESM.xlsx-Supplementary_Table_3-Unnamed_610
Caption: The 20**1**  Supplementary tables
Genes (48): RIPK2, HR, RBL1, HS3ST1, SMOC1, TYRO3, FGF13, PSMB2, NCOA7, AKR1A1, TLE3, SRXN1, TUBB, BCL2L2, KCNIP2, HYCC2, SLC25A28, TRIB1, SMC4, TYMS, CYCS, E2F7, GABBR1, DST, L1CAM, NUMA1, AAAS, SGMS1, XRCC2, TMEM97, PES1, MRTO4, CCNE1, ATRX, GNAI3, RRM2, RABEP1, RICTOR, ELOA, SHC3, ATP6V0A1, FSTL1, HDAC1, ATP6V1H, DOCK9, SPRY4, F2RL1, DLG5

Column: 41598_2020_77777_MOESM1_ESM.xlsx-Supplementary_Table_3-Unnamed_611
Caption: The 20**1**  Supplementary tables
Genes (43): NUMA1, POLR1D, RAD54L, GOT1, DBT, FOXM1, PABPC4, PCLAF, LCAT, TSPO, SLC25A28, DOCK9, BCL2L2, TYMS, SMOC1, ABI1, CYBB, CYCS, B4GALT2, DAP, WDR37, MDK, BCL10, VASP, GNAI3, SF3A3, PSMB2, ARHGDIG, HDAC1, HR, NEGR1, GCNT2, POSTN, ATRX, ELOA, KCNIP2, NDUFB8, NFYC, MDH1, TMEM97, IDI1, TP53, CENPA

Column: 41598_2020_77777_MOESM1_ESM.xlsx-Supplementary_Table_3-Unnamed_612
Caption: The 20**1**  Supplementary tables
Genes (63): ELOA, UBE2I, CYBB, NLGN2, NDUFB8, KCNIP2, H2AX, SCP2, HS3ST1, RBP1, SGMS1, PLAT, HYCC2, EVI5, MAPK8IP2, RAD54L, DOCK9, F2RL1, TSPO, ABCB9, NFYC, CLP1, SERTAD3, RABEP1, B4GALT2, E2F7, AURKB, MTF2, CDCA2, GUCY1A1, CDKAL1, FSTL1, STAM, PTPN6, CHEK1, HDAC1, AURKA, AKT2, SLC25A28, IGFBP2, RIPK2, ATP6V1H, CCNE1, HDAC5, PES1, ATP6V1E1, DTNB, GCNT2, YWHAB, KIF5C, RER1, TYMS, LCAT, PSENEN, DTL, NUMA1, CHI3L1, CAPZB, WASF2, SMC4, POLQ, HEY1, HK2

Column: 41598_2020_77777_MOESM1_ESM.xlsx-Supplementary_Table_3-Unnamed_613
Caption: The 20**1**  Supplementary tables
Genes (33): CYCS, RRM2, GABBR1, PLAT, MAPK8IP2, MDH1, DOCK9, DST, B4GALT2, ABI1, RIPK2, TYMS, LCAT, ATP6V1E1, DBT, TYRO3, FSTL1, CAPZB, EVI5, MTF2, TMEM97, CDKAL1, MDK, NLGN2, AKT2, HS3ST1, MOV10, FGF13, GPR132, KCNIP2, PPP1R8, GNAI3, EZH1

Column: 41598_2020_77777_MOESM1_ESM.xlsx-Supplementary_Table_3-Unnamed_614
Caption: The 20**1**  Supplementary tables
Genes (48): GNAI3, ARHGDIG, CLP1, NEGR1, CYBB, NCOA7, ELOA, DOCK9, ABCD3, CDCA2, ATP6V1H, GCNT2, PPP1R8, LCAT, PSMB2, AAAS, ETHE1, BMP2, PES1, CDKAL1, KIF3C, BIRC5, L1CAM, CCR1, PLAT, XRCC2, MRTO4, SERTAD3, DLG4, BUB3, TYMS, EVI5, YWHAB, ATRX, DTL, FSTL1, OAT, RABEP1, ITPK1, NOTCH2, SLC25A28, HR, SMOC1, NUMA1, WDR37, VASP, TMEM97, RICTOR

Column: 41598_2020_77777_MOESM1_ESM.xlsx-Supplementary_Table_3-Unnamed_615
Caption: The 20**1**  Supplementary tables
Genes (28): BCL10, RICTOR, MDK, NLGN2, DLG5, TYMS, KCNIP2, CDCA2, DBT, MRTO4, TMEM97, TUBGCP2, ATP6V1H, COL3A1, E2F7, CYCS, PES1, TP53, CAPZB, ELOA, PLAT, HDAC1, DST, BUB3, SERTAD3, BCL2L2, DOCK9, GOT1

Column: 41598_2020_77777_MOESM1_ESM.xlsx-Supplementary_Table_3-Unnamed_616
Caption: The 20**1**  Supplementary tables
Genes (48): WASF2, AAAS, CDCA2, CAPZB, NCOA7, TUBGCP2, SERBP1, ATRX, LCAT, ABCB9, UROS, SMOC1, RIPK2, NDUFB8, CXCR4, COL3A1, RER1, PTPN6, TYMS, CDKAL1, PLAT, L1CAM, BUB3, KIF5C, DST, SERTAD3, FGF13, BCL2L2, E2F7, EZH1, AURKA, ATP6V1E1, VASP, RBP1, NUMA1, SLC25A28, EVI5, STAM, KCNIP2, MRTO4, ABI1, GABBR1, HDAC1, TP53, MDK, PSMB2, GCNT2, ELOA

Column: 41598_2020_77777_MOESM1_ESM.xlsx-Supplementary_Table_3-Unnamed_617
Caption: The 20**1**  Supplementary tables
Genes (38): RIPK2, IGFBP2, HKDC1, NDUFB8, RIT1, RER1, KCNIP2, BUB3, SLC25A28, WDR37, PTPN6, NEGR1, TLE3, BCL2L2, ATRX, KIF5C, ATP6V1E1, WASF2, FGF13, NCSTN, SMC4, MTF2, L1CAM, SHC3, PPP1R8, NUMA1, CYCS, HDAC1, DNAJC12, SPRY4, TUBGCP2, ABI1, MRTO4, MDH1, PCLAF, GABBR1, IDI1, AAAS

Column: 41598_2020_77777_MOESM1_ESM.xlsx-Supplementary_Table_3-Unnamed_618
Caption: The 20**1**  Supplementary tables
Genes (33): SPRY4, GNAI3, ELOA, B4GALT2, UROS, ETHE1, TYRO3, DLG5, GABBR1, HYCC2, ABI1, DTL, KCNIP2, BCL2L2, CYBB, RICTOR, SF3A3, NEGR1, MRTO4, SGMS1, IGFBP2, CDCA2, TP53, WDR37, F2RL1, BIRC5, ID4, L1CAM, PES1, NUMA1, AURKA, POLQ, TOP2A

Column: 41598_2020_77777_MOESM1_ESM.xlsx-Supplementary_Table_3-Unnamed_619
Caption: The 20**1**  Supplementary tables
Genes (33): ATP6V1E1, KIF18A, SMOC1, SLC25A28, MOV10, HR, NLGN2, TYMS, DLG5, GUCY1A1, ABI1, IGFBP2, ITPK1, CHI3L1, DOCK9, DLG4, DBT, ABCD3, CDKAL1, TGFB1, ELOA, EVI5, PPP1R8, BMP2, F2RL1, NCSTN, CYBB, KCNIP2, B4GALT2, ATP6V1H, IDI1, ID4, GOT1

Column: 41598_2020_77777_MOESM1_ESM.xlsx-Supplementary_Table_3-Unnamed_620
Caption: The 20**1**  Supplementary tables
Genes (63): NDUFB8, PLAT, PCNA, TMEM97, CDKAL1, SMC4, ATP6V0A1, RBP1, DBT, EPB41, RER1, PSENEN, KCNIP2, PCLAF, STAM, POLQ, ID4, MOV10, TYRO3, HKDC1, GOT1, RBL1, E2F7, NUMA1, ITPK1, MAPK9, EVI5, SERTAD3, SGMS1, POLR1D, CAPZB, ETHE1, NCOA7, POSTN, GCNT2, CYCS, KIF5C, SLC25A28, BCL10, GABBR1, FSTL1, TP53, GTSE1, ARHGDIG, DLG5, SRXN1, TUBGCP2, MRTO4, CXCR4, ABI1, PPP1R8, FGF13, SMOC1, SHC3, SF3A3, WASF2, ABCB9, MTF2, DNAJC12, DLG4, L1CAM, CENPA, AAAS

Column: 41598_2020_77777_MOESM1_ESM.xlsx-Supplementary_Table_3-Unnamed_621
Caption: The 20**1**  Supplementary tables
Genes (43): ATP6V1E1, RIT1, PES1, SNAP91, DLG4, FGF13, CDKAL1, H2AX, TMEM97, RRM2, GNAI3, SF3A3, SRXN1, PLAT, TYRO3, LCAT, TSPO, RABEP1, NUMA1, BUB3, CCR1, CCNB2, ABCB9, MDH1, IDI1, DLG5, HS3ST1, NDUFB8, AAAS, MRTO4, CAPZB, FSTL1, KCNIP2, HMMR, MOV10, TGFB1, L1CAM, DTL, F2RL1, GOT1, POLQ, PTTG1, YWHAB

Column: 41598_2020_77777_MOESM1_ESM.xlsx-Supplementary_Table_3-Unnamed_622
Caption: The 20**1**  Supplementary tables
Genes (43): DBT, NCSTN, KIF3C, LCAT, ATRX, NDUFB8, NUMA1, SF3A3, ATP6V1E1, CHEK1, PCLAF, ATP6V1H, WDR37, SGMS1, UROS, CYBB, POLR1D, ID4, DOCK9, BMP2, AURKA, FGF13, PPP1R8, KCNIP2, GNAI3, DLG5, ELOA, BCL2L2, NEGR1, NLGN2, TMEM97, E2F7, SLC25A28, PTPN6, SPRY4, B4GALT2, IDI1, CDC20, TYMS, HK2, GCNT2, HR, POLQ

Column: 41598_2020_77777_MOESM1_ESM.xlsx-Supplementary_Table_3-Unnamed_623
Caption: The 20**1**  Supplementary tables
Genes (43): HS3ST1, POLR1D, DLG5, E2F7, COL3A1, SNAP91, MDK, PCNA, HDAC1, FGF13, CYCS, BCL2L2, SGMS1, CDKAL1, AURKA, ATP6V1E1, ABCD3, ELOA, TYMS, TSPO, KCNN1, PSMB2, GOT1, SLC25A28, MRTO4, PCLAF, GNAI3, RER1, ATP6V0A1, SMOC1, RICTOR, NEGR1, CDCA2, KCNIP2, LCAT, NCOA7, MAPK8IP2, HR, ID4, VASP, NLGN2, DOCK9, CHI3L1

Column: 41598_2020_77777_MOESM1_ESM.xlsx-Supplementary_Table_3-Unnamed_624
Caption: The 20**1**  Supplementary tables
Genes (38): NCSTN, AAAS, BUB3, FSTL1, POSTN, ATRX, UROS, ABCD3, SMOC1, MOV10, HKDC1, DOP1A, ID4, SF3A3, CCNB2, EPB41, NLGN2, PTPN6, PTTG1, RIT1, SPRY4, BCL10, CLP1, XRCC2, GOT1, IGFBP2, CYCS, KIF5C, ATP6V1H, NUMA1, VASP, TUBGCP2, AKR1A1, RAD54L, WDR37, DTL, CDCA2, ATP6V0A1

Column: 41598_2020_77777_MOESM1_ESM.xlsx-Supplementary_Table_3-Unnamed_625
Caption: The 20**1**  Supplementary tables
Genes (33): ABCD3, XRCC2, DTL, CCR1, SERTAD3, WDR37, PLAT, CDCA2, AAAS, PPP1R8, POLR1D, FSTL1, ATRX, GNAI3, HDAC5, KIF5C, PSMB2, DLG5, IGFBP2, HR, CYBB, ABI1, MTF2, MOV10, HKDC1, BUB3, PCLAF, ATP6V1E1, NCSTN, ETHE1, TLE3, B4GALT2, PLK1

Column: 41598_2020_77777_MOESM1_ESM.xlsx-Supplementary_Table_3-Unnamed_626
Caption: The 20**1**  Supplementary tables
Genes (33): WDR37, FSTL1, IDI1, HS3ST1, ITPK1, NDUFB8, STAM, DLG4, FGF13, PPP1R8, TMEM97, GNAI3, GOT1, RBL1, ATRX, RIPK2, SLC25A28, AAAS, PES1, DOCK9, HKDC1, NCOA7, PSMB2, L1CAM, CYCS, SHC3, IGFBP2, KIF1B, HK2, PCLAF, SERTAD3, TYMS, DOP1A

Column: 41598_2020_77777_MOESM1_ESM.xlsx-Supplementary_Table_3-Unnamed_627
Caption: The 20**1**  Supplementary tables
Genes (33): COL3A1, RAD54L, ATP6V0A1, RIPK2, NCOA7, CYBB, KCNIP2, TP53, TGFB1, PCLAF, SGMS1, MDK, GNAI3, ID4, AAAS, PSMB2, IGFBP2, BIRC5, CLP1, TYMS, CDCA2, RRM2, B4GALT2, NLGN2, AURKA, WDR37, BCL2L2, MRTO4, MAPK9, PPP1R8, SMOC1, ABI1, LCAT

Column: 41598_2020_77777_MOESM1_ESM.xlsx-Supplementary_Table_3-Unnamed_628
Caption: The 20**1**  Supplementary tables
Genes (48): PLAT, ABCD3, HYCC2, ID4, MDH1, BUB3, HS3ST1, UBE2I, ABCB9, RAD54L, PEF1, ITPK1, EVI5, WDR37, IDI1, PCLAF, PLK1, HEY1, SLC25A28, EPB41, MRTO4, NLGN2, FSTL1, CDCA2, GCNT2, ATP6V1H, XRCC2, GNAI3, NDUFB8, LCAT, L1CAM, EZH1, ABI1, GUCY1A1, DAP, DLG5, ELOA, DTL, CYBB, B4GALT2, TP53, RICTOR, RER1, TMEM97, TUBGCP2, CHEK1, NUMA1, STAM

Column: 41598_2020_77777_MOESM1_ESM.xlsx-Supplementary_Table_3-Unnamed_629
Caption: The 20**1**  Supplementary tables
Genes (28): NCSTN, TMEM97, NDUFB8, PSMB2, CYCS, PES1, SGMS1, SMOC1, GABBR1, VASP, TGFB1, E2F7, TP53, RAD54L, BUB3, NCOA7, SERTAD3, CYBB, AAAS, MRTO4, PLAT, BCL2L2, ELOA, L1CAM, SHC3, DOCK9, SF3A3, DLG4

Column: 41598_2020_77777_MOESM1_ESM.xlsx-Supplementary_Table_3-Unnamed_630
Caption: The 20**1**  Supplementary tables
Genes (33): SHC3, CLP1, DLG4, SGMS1, HKDC1, PLAT, FGF13, PES1, SCP2, MRTO4, GOT1, MAPK8IP2, RRM2, BUB3, ABI1, MOV10, CAPZB, TP53, NUMA1, RIT1, PPP1R8, KCNIP2, TMEM97, UROS, F2RL1, KIF3C, MAPK9, SDC1, IGFBP2, ATP6V1E1, TSPO, NEK2, TGFB1

Column: 41598_2020_77777_MOESM1_ESM.xlsx-Supplementary_Table_3-Unnamed_631
Caption: The 20**1**  Supplementary tables
Genes (43): POLQ, NLGN2, TLE3, KCNIP2, MOV10, HK2, NUMA1, MDK, STAM, PCLAF, SHC3, CYBB, ID4, DBT, VASP, GNAI3, PPP1R8, ABI1, SLC25A28, SRXN1, DST, NOTCH2, BUB3, TYMS, RAD54L, GOT1, TGFB1, HS3ST1, ATP6V1E1, UROS, GABBR1, TLX1, PCNA, CDKAL1, ABCB9, RBL1, AURKA, MRTO4, LCAT, TP53, HKDC1, SERBP1, ATP6V1H

Column: 41598_2020_77777_MOESM1_ESM.xlsx-Supplementary_Table_3-Unnamed_632
Caption: The 20**1**  Supplementary tables
Genes (33): RICTOR, CHEK1, VASP, RBL1, MAPK9, CYCS, ABCD3, PSMB2, AAAS, TMEM97, IGFBP2, ELOA, ABI1, DST, RIPK2, BCL2L2, BUB3, MRTO4, TLE3, TUBGCP2, SGMS1, SERTAD3, HS3ST1, KCNIP2, FSTL1, EVI5, NCOA7, DLG4, ATP6V1E1, E2F7, WDR37, RAD54L, NUMA1

Column: 41598_2020_77777_MOESM1_ESM.xlsx-Supplementary_Table_3-Unnamed_633
Caption: The 20**1**  Supplementary tables
Genes (38): AAAS, DLG4, GOT1, BCL2L2, NUMA1, NCOA7, DOCK9, ARHGDIG, TRIB1, BUB3, MRTO4, RIPK2, TMEM97, HYCC2, ID4, CAPZB, CCR1, MOV10, NLGN2, SMOC1, CYCS, TP53, ELOA, HS3ST1, WASF2, B4GALT2, RICTOR, PLAT, ITPK1, FSTL1, PES1, GNAI3, TLX1, CYBB, PCLAF, CDCA2, EPB41, VASP

Column: 41598_2020_77777_MOESM1_ESM.xlsx-Supplementary_Table_3-Unnamed_634
Caption: The 20**1**  Supplementary tables
Genes (48): DST, XRCC2, TP53, CLP1, NUMA1, PCLAF, HS3ST1, TLE3, E2F7, GABBR1, SERTAD3, FGF13, NLGN2, CHEK1, HR, STEAP3, EVI5, GNAI3, AKR1A1, PCNA, RER1, IGFBP2, NCOA7, HMMR, DBT, WDR37, ID4, RAD54L, AAAS, CYBB, YWHAB, HYCC2, MDK, SGMS1, MDH1, COL3A1, SRXN1, HEY1, RIPK2, PPP1R8, TLX1, PLAT, NDUFB8, HDAC1, NCSTN, UROS, TUBGCP2, CCR1

Column: 41598_2020_77777_MOESM1_ESM.xlsx-Supplementary_Table_3-Unnamed_635
Caption: The 20**1**  Supplementary tables
Genes (28): BUB3, MRTO4, GNAI3, TUBGCP2, SERTAD3, ID4, RAD54L, ATP6V1E1, ATRX, DLG4, FGF13, DTNB, NCSTN, TP53, RBL1, CAPZB, BCL10, NDUFB8, SGMS1, KIF5C, B4GALT2, IGFBP2, UBE2I, MDK, LCAT, NLGN2, KCNIP2, VASP

Column: 41598_2020_77777_MOESM1_ESM.xlsx-Supplementary_Table_3-Unnamed_636
Caption: The 20**1**  Supplementary tables
Genes (33): ITPK1, CCR1, ATP6V0A1, TLX1, TYMS, VASP, PLAT, PCLAF, HDAC5, RER1, YWHAB, CDKAL1, MAPK8IP2, CYCS, GABBR1, CAPZB, DLG5, NFYC, GCNT2, ABCD3, HKDC1, CYBB, HEY1, SRXN1, WASF2, NEGR1, TYRO3, PPP1R8, ATP6V1E1, ATRX, PCNA, NOTCH2, DST

Column: 41598_2020_77777_MOESM1_ESM.xlsx-Supplementary_Table_3-Unnamed_637
Caption: The 20**1**  Supplementary tables
Genes (43): DOP1A, ASPM, CAPZB, SERTAD3, DST, TUBGCP2, BUB3, STAM, MADD, STEAP3, WDR37, CCR1, RICTOR, TP53, SCP2, MRTO4, WASF2, ABCD3, RAD54L, TRIB1, PES1, DLG4, NFYC, MDK, NCOA7, AURKA, KCNIP2, AAAS, ABI1, ITPK1, IGFBP2, CDCA2, CDC6, ELOA, CYCS, TYMS, B4GALT2, ID4, COL3A1, F2RL1, HEY1, SMC4, SF3A3

Column: 41598_2020_77777_MOESM1_ESM.xlsx-Supplementary_Table_3-Unnamed_638
Caption: The 20**1**  Supplementary tables
Genes (63): GABBR1, PLK1, HEY1, PSMB2, ABI1, NLGN2, SPRY4, DLG4, E2F7, NFYC, PABPC4, ATP6V1E1, ATP6V0A1, CYCS, UBE2I, SMC4, RIPK2, KCNIP2, WDR37, LCAT, CYBB, NEGR1, ABCD3, AAAS, HS3ST1, CDCA2, PPP1R8, EPB41, SERTAD3, WASF2, NCOA7, STEAP3, GUCY1A1, MAPK9, L1CAM, GPR132, BUB3, F2RL1, MAPK8IP2, CXCR4, DST, SGMS1, TYRO3, BCL2L2, POLR1D, MDH1, TMEM97, SMOC1, NCSTN, EVI5, ASPM, XRCC2, VASP, MRTO4, YWHAB, TOP2A, DOP1A, NDUFB8, NOTCH2, BMP2, RBL1, MTF2, CHEK1

Column: 41598_2020_77777_MOESM1_ESM.xlsx-Supplementary_Table_3-Unnamed_639
Caption: The 20**1**  Supplementary tables
Genes (28): DLG4, IGFBP2, NUMA1, CCNB2, TYRO3, NEGR1, ITPK1, AAAS, GNAI3, DBT, WASF2, CAPZB, B4GALT2, CYCS, TOP2A, L1CAM, HKDC1, VASP, PTPN6, KIF18A, POLQ, TLX1, UBE2I, ATP6V1E1, DOCK9, NLGN2, GABBR1, ABCD3

Column: 41598_2020_77777_MOESM1_ESM.xlsx-Supplementary_Table_3-Unnamed_640
Caption: The 20**1**  Supplementary tables
Genes (38): ELOA, HDAC5, CLP1, LCAT, PSMB2, MDK, ID4, COL3A1, HDAC1, NCSTN, GNAI3, DLG4, UROS, ABCD3, CDCA2, RAD54L, NLGN2, PTPN6, L1CAM, BCL2L2, KCNIP2, SMC4, WDR37, SPRY4, DST, TOP2A, SGMS1, FGF13, B4GALT2, VASP, DOCK9, BUB3, ATP6V1E1, PCNA, SMOC1, SERTAD3, PLK1, DOP1A

Column: 41598_2020_77777_MOESM1_ESM.xlsx-Supplementary_Table_3-Unnamed_641
Caption: The 20**1**  Supplementary tables
Genes (53): DLG4, MAPK9, GABBR1, EPB41, WDR37, PES1, ABCB9, BUB3, HK2, NUMA1, CHI3L1, HR, BIRC5, TP53, UROS, UBE2I, NEGR1, TLE3, ABI1, SCP2, HDAC1, PLAT, BCL10, ATRX, FSTL1, AKR1A1, DTL, CDCA2, TAF12, PSMB2, KIF18A, RIPK2, HEY1, RABEP1, BCL2L2, SF3A3, CCNE1, SRXN1, DOCK9, SMOC1, NOTCH2, L1CAM, ATP6V1H, CYBB, ETHE1, CCR1, AURKB, STEAP3, PPP1R8, F2RL1, ATP6V1E1, HMMR, CAPZB

Column: 41598_2020_77777_MOESM1_ESM.xlsx-Supplementary_Table_3-Unnamed_642
Caption: The 20**1**  Supplementary tables
Genes (33): DST, AURKA, CLP1, BUB3, UBE2I, SLC25A28, NCOA7, ELOA, RIPK2, BCL2L2, LCAT, VASP, GABBR1, POLQ, CYBB, DBT, ATP6V1H, PES1, ABCD3, F2RL1, SMOC1, TYMS, CDCA2, DTL, PCLAF, MAPK8IP2, STEAP3, PSMB2, EPB41, IGFBP2, GOT1, SGMS1, RER1

Column: 41598_2020_77777_MOESM1_ESM.xlsx-Supplementary_Table_3-Unnamed_643
Caption: The 20**1**  Supplementary tables
Genes (43): FSTL1, TYRO3, MOV10, ELOA, DTL, PES1, SDC1, ATP6V1H, DST, NCSTN, ABCD3, SLC25A28, HDAC1, TUBGCP2, DOCK9, HK2, FGF13, SGMS1, IGFBP2, PCLAF, MRTO4, PCNA, GOT1, UBE2I, DBT, CCR1, CHI3L1, TAF12, BUB3, NUMA1, VASP, RAD54L, YWHAB, AKR1A1, B4GALT2, ATP6V1E1, NLGN2, POLR1D, MAPK8IP2, CDCA2, RIPK2, NOTCH2, CCNB2

Column: 41598_2020_77777_MOESM1_ESM.xlsx-Supplementary_Table_3-Unnamed_644
Caption: The 20**1**  Supplementary tables
Genes (48): CLP1, ITPK1, ABCB9, MRTO4, RICTOR, NDUFB8, NFYC, NOTCH2, CHEK1, CDKAL1, ATP6V1E1, CHI3L1, WDR37, ABCD3, ARHGDIG, HDAC1, GOT1, CDCA2, TOP2A, YWHAB, SRXN1, ABI1, ASPM, CAPZB, TLX1, ATRX, POLR1D, BCL10, NCOA7, SERTAD3, PLAT, NUMA1, GABBR1, NEGR1, TGFB1, TUBGCP2, NLGN2, HKDC1, GNAI3, PES1, DOCK9, HR, CYBB, EPB41, PLK1, LCAT, H2AX, SF3A3

Column: 41598_2020_77777_MOESM1_ESM.xlsx-Supplementary_Table_3-Unnamed_645
Caption: The 20**1**  Supplementary tables
Genes (28): SDC1, LCAT, DTNB, BCL2L2, KCNIP2, GABBR1, RAD54L, SGMS1, HR, EVI5, BUB3, MRTO4, POLR1D, SF3A3, TMEM97, NUMA1, PES1, PPP1R8, IGFBP2, ATP6V1E1, SERTAD3, E2F7, NLGN2, NEGR1, CHI3L1, DOCK9, YWHAB, MAPK8IP2

Column: 41598_2020_77777_MOESM1_ESM.xlsx-Supplementary_Table_3-Unnamed_646
Caption: The 20**1**  Supplementary tables
Genes (48): HDAC1, NEGR1, YWHAB, SPRY4, ATP6V0A1, SLC25A28, MOV10, ABCD3, EPB41, TUBGCP2, PTTG1, GNAI3, DST, WDR37, ATP6V1E1, ATRX, RICTOR, STAM, CHEK1, HEY1, AAAS, L1CAM, MDK, DTL, TAF12, POLR1D, XRCC2, HK2, BUB3, GOT1, SMOC1, IGFBP2, GABBR1, ABI1, CCR1, PSMB2, TYMS, HYCC2, PPP1R8, SERTAD3, RIPK2, DLG5, NUMA1, SHC3, DTNB, ID4, HS3ST1, B4GALT2
